Paper: PMC9241446 (part 31 of 50)
Source: Rummagene, which extracts columns of genes from supplementary tables. Genes are given as human symbols even where the study used another organism, and not in the table's order.

Column: DataSheet_1.xlsx-Supplementary_file_1-Unnamed_100
Caption: R-packages limma (28) and clusterProfiler (29) respectively. The gene set libraries for GSEA ( **Supplementary File 1**)  Gene set library for GSEA  Click here for additional data file
Genes (442): UBE2E3, TMED3, ERCC2, BRCA1, NPTN, ANKRA2, ATG101, CTHRC1, TGFB1, CNTRL, CD69, SPDYE2, DLD, GNPDA1, CXCL8, ATAT1, RAB7A, NUP37, ATM, CSF1R, NFKBIA, FCGR1A, MAGI2, RPL38, MIA3, STAT3, PLD4, TBC1D3, ING2, VN1R4, MED17, BECN2, CCL21, B3GNT5, NR3C1, TRIB1, SSRP1, GNGT2, HIPK3, SLC25A13, ERBB2, ACACB, TNIP2, GABRR2, IRAK1, XIAP, PSMA5, BCL2, KCNJ2, RAP1A, IFT54, SINHCAF, MRPS35, DRD5, C1QBP, UBR5, CCL13, SLC24A2, GSN, OR9K2, DLAT, HAUS6, UBXN10, UBE2D3, ARHGEF2, ESYT1, ATP1B3, GET4, ARF1, PHLPP1, TENT4A, PRDM16, GJC1, SOS1, BMP4, DLX5, CCR3, OR1K1, DDR1, RAP1B, KRT25, ALDOA, PPP3CB, IKBKB, DDX23, ATP5IF1, FAS, CASP3, RAB35, NEUROD1, BLNK, CCR5, COA8, AIF1, PIK3R2, NDUFB9, WDR33, IL6, BRAF, ABHD17C, GTF2H2, RPA3, THBS4, GAK, SIN3A, EYA1, PTPRC, IRAK3, PFKL, BAK1, CD46, SHH, MYO6, NR5A1, IGL, WNT4, IGLL1, LYN, AXIN2, ANG, CXCR1, RPL7A, ILF3, SLC3A2, CDC42, TICAM1, CTSH, ANAPC5, TUBD1, DAB2IP, WWP2, TMPRSS6, GIT1, RPL7, ATP5F1B, NR2C2, LAMB1, POM121L12, ITGB2, EGLN1, GFRA4, GSTO1, ARAP1, SRGAP2, CD34, ITGA6, VHL, CDK2, PRAME, CCDC40, SPSB3, ADIPOR2, PRKAG1, RBM26, SEL1L, CHID1, CDKL2, CPN2, SRC, SCN5A, CDKN2C, FUS, CASP1, CTF1, KRIT1, SRSF11, ITPKA, MARCHF8, MED12, NOTUM, BDH2, CDKN2A, FSHR, TRADD, CCR8, MRPS34, IMPA1, PTGIS, PSMB5, SGK1, ANKUB1, FGD1, EIF3E, EGFR, RRAS, TET1, NDUFB4, C8A, ELAC1, CSTF2T, EPPIN, TLR2, KCNJ8, RAMP2, PARP4, RPS11, UBA6, CTCF, RPS6, CSNK2A2, RPS17, MAPK1, GINS3, CLN5, PRELID3B, HNRNPA2B1, S100A1, RRP12, CAMK2G, NPR2, NCAN, DUSP10, CAMK1, PROX1, NUP188, MTF2, HLA-DMA, TSPO, SENP2, TENM4, MCOLN1, GAS6, VAV1, PTGIR, MAP3K3, PRR5L, DERL2, CENPF, SLC24A4, LGI1, GUCA1B, SCN3A, LRRTM3, SNX2, TLR9, CCL3, NEDD4, CIITA, BMP2, PARP3, ZNF219, NQO1, URI1, NUP35, PTGR1, AZIN1, PSMA4, PCSK5, RARB, PIK3CD, IVL, RHOB, RAC3, HLA-DPA1, CDC25B, PIK3CA, PTGS2, PLA2G1B, JAK2, ROR2, FXYD3, TMEM203, IKBKG, FABP6, AKR1B1, JAK3, APOA1, AKR1A1, RPS6KA1, TBC1D26, WNT7A, MBD4, NUDT19, MVP, ADRB1, CDC37, POLR2F, GAD1, WNT8B, PPP2CA, F10, FLNC, EPHB6, RARG, F2RL1, POLR2D, TGFBI, PDE4B, RYK, HNRNPA0, TRIM40, RAB8A, DDX17, GCG, TNIK, EIF2AK1, TUBB4B, DBF4, CDIPT, SMPD4, CTNNB1, RPS27A, PNPT1, TBK1, SAA1, SOD2, PAX1, FGD2, HSPD1, CENPE, RPS14, HDAC7, ANKIB1, CCL5, NFATC2, ADAMTS3, HARS2, ZNF483, CAMK2A, PFKP, DDHD2, RAB14, CDK4, PPIL1, BDKRB2, ATP2A3, LAMTOR3, TRIM25, GSDMD, ABCB10, POMK, WASF2, RYR2, RBM28, CCL16, EIF4A2, SAMM50, ICOSLG, TOP2A, TEAD2, FYN, MECP2, NEFH, HYAL1, GYS2, CXCL6, TGFB1I1, ARRB1, RAB31, ITGA8, RAD21, GBE1, CAMK2B, NUP42, EDN3, KIR3DL2, ATP1A3, NRCAM, ROBO4, PPM1F, U2AF1L4, ATP1B1, SYK, SKP1, TCF25, PLCB1, HTR2A, FCGR2B, GINS2, PACSIN1, SIRT7, LRRC4, NUDT7, PTGES3, SLC7A1, TPST1, SIPA1, ATL2, DISC1, IFNG, HHEX, ECM1, HRAS, TSC2, INHA, RPL35A, CCL2, MTSS1, DDB2, PRR15, LMO3, MESP1, POLA1, FEN1, JCHAIN, C1QB, STK38, ROR1, MEF2B, MEFV, CD244, C1QC, NTRK2, RAPGEF2, ABI1, PTPRM, RAB6C, CD247, AGO2, CHD8, BICC1, CCL7, CAV2, CDK5, PPARG, CSRNP3, NFATC3, CTSK, ADD1, TBC1D3G, RPL39, COL4A4, PRIM2, ZNF28, PQBP1, SEMG1, MBD2, CTSE, RHOA, NDUFB2, TAF1, PARP9, RPS16, CDK11B, RET, PSMA6, HIP1, GBF1, PXDN, TBC1D4, CD74, RPL8

Column: DataSheet_1.xlsx-Supplementary_file_1-Unnamed_101
Caption: R-packages limma (28) and clusterProfiler (29) respectively. The gene set libraries for GSEA ( **Supplementary File 1**)  Gene set library for GSEA  Click here for additional data file
Genes (433): CNPY1, POMK, COL3A1, ERCC4, EIF2AK2, RIOK3, MLF1, FGB, ARID1A, TFAP4, DNLZ, IKBKB, PPP2R3C, JCAD, CD40, PIK3CG, ADAM15, CDK5, OPA3, RHOA, RAC2, PTPRU, BOK, TLE1, PLEK, TLR2, METTL16, NUP37, ROR1, PLCB3, BCL2A1, FGD3, EGFR, BCL2, HACE1, RPS6KA3, KCNJ3, SEMG2, NR1I2, ATR, RPS14, MAP3K4, ROPN1B, CDKN2D, BGN, MRPS33, C1QA, GNGT1, MYEF2, PARP1, CDK11A, PPP2CA, MCC, MSRB1, RAPGEF2, CCL14, IP6K1, UBR5, EPCAM, CLN3, TNNI3, UMOD, RARG, GUCY2C, UBA52, KIF4A, PTGS2, CPN2, METTL14, LAMTOR2, BBS7, CENPT, GAB1, HLA-DPA1, MYT1L, EP300, MLH1, DNAJC6, RACK1, HTR2B, USP18, C1QB, EIF2AK4, ATP5PD, UNC5A, RPS27A, DDX19B, RNF38, IL9, SYK, NUP107, GCNT2, SEMA4F, CPN1, FXYD2, NRP1, FOXP3, SOS1, BMP7, EEF1AKMT1, CCL5, RPL23A, ZNF568, RAP1A, CDC7, CTNNB1, ELOA, PACSIN1, PACSIN2, CCR3, PDE4A, HLA-DMA, CSNK1A1, CAMK2B, PIK3R3, SNX16, RASGRF1, ITGB1, ITGAV, RPS16, ADORA2A, FAM3D, CPSF6, FPR1, VLDLR, RHOU, KIT, RNF139, CTCF, SLC25A19, SLC22A12, SIRT1, PTGIS, CXCL5, ATG16L1, AGXT, CASP2, PPARG, PSMA5, ADIPOQ, LOC102724197, DHRS7, MLYCD, SQSTM1, STAT1, IFNG, MRE11, IKBKE, CPT1A, AGTR1, MAP6D1, MRPL4, PCDHB16, WNT7A, NCBP1, NXT1, PLOD1, PSMA6, SAP30, IFT70A, C8B, APOB, GC, CCL3L1, BLK, ECHS1, CDK4, EPHB1, INS, ATP1B2, ATP2A2, CD36, SOX17, FADD, FIP1L1, PPP3CC, ASIC3, TFAP2C, AIFM1, HNRNPH1, RPS13, PHKG2, PMP22, CHUK, NDUFS1, GTF2H3, SNRPN, GPR33, DDRGK1, RPS6KA5, TMED2, SNX4, AMIGO2, CRK, NME1, PYCR3, RPAIN, COL11A2, CYP11B2, HK3, IKBKG, SIPA1, KLF4, PTEN, CD52, RAC1, CCL4, GTF2H1, WNT4, NKX3-1, IFNB1, SLC17A3, SPTBN4, LHCGR, RIT2, HRAS, ATXN3, MRPL2, GMIP, GPX3, MRPL28, HEYL, RAB11B, PSMA7, GFRA3, PRRT2, SRC, RAD52, ERBB3, NFATC2, WAS, WNT7B, SCAMP5, RIPK2, CDC73, PTPN1, TUBB4B, LGR6, PKP4, DDB1, NUP133, CEACAM1, H2AX, ZMYM3, AKR1B1, SNX6, CAMKV, SEMA4D, HRC, MAPK1, KCNJ1, RAB32, NVL, EPGN, PSMA2, UBE4B, JAK2, IRF9, TOMM40, SLC25A6, COBL, GLI1, SNX1, JAK1, CD40LG, CDIPT, IGHMBP2, U2AF1, USP19, NPTN, CEP290, CASP3, CLDN19, ANGPTL4, CSNK2A1, ARHGEF3, WNT8A, SLC7A2, HAUS1, SCN3B, MLLT3, RPS6KB1, DAB2IP, MECOM, GSK3B, APOA1, FCGR1A, H3-5, HAND1, B3GALT1, CAMKK2, PSMB2, PSMA1, NOS2, NDUFB3, BNIP3, SRF, INPPL1, CFAP20, RARRES2, CPTP, SHC2, POLH, EIF4A3, RRAS, RYR1, TRIM5, FLT1, COPS5, NFATC4, PPP1R13B, B3GNT2, ITK, ADRB2, SDHB, PYGM, UHRF2, DFFA, KIF14, CDK8, HSP90AB1, GALC, PNO1, TSPAN15, FGA, DDA1, TOP1, TBC1D3D, ING1, FKBP1A, LIN28A, POLD3, POLR2A, RYR3, NFYB, CCR7, HYAL1, TTC8, SOCS1, GREM1, RAB10, TWF2, IRAK1, GINS1, EYA2, PIK3R5, CHSY3, AGGF1, TMPRSS7, CAMK2A, VEGFA, LSP1, PLRG1, CD46, PQBP1, ANLN, MED16, ECT2, OR4Q3, NUDT16, MYOC, CUX2, NFKBIA, SDHC, COX7B, ITPR3, NUP58, MTCH1, SERPINB6, RPTOR, CBL, OR2M7, GAS6, TARDBP, CASP9, MRPL23, PIK3CD, ALDH9A1, GNRH1, AGL, IL4R, JAK3, ROBO1, ATP6V0D2, WNT5A, RAB7A, CXCR4, ZNF480, MRPS35, TAOK2, RAB7B, SH2D4A, VN1R5, SPTB, HAPLN3, TBC1D3L, IGSF22, HAX1, KRT18, RAPGEF6, CDKN1A, EEF1D, SDIM1, BABAM1, MAPK3, WBP2NL, BTG1, SLC24A1, EIF1AX, CHD7, BMP2, RAB1A, RPS11, ABHD17B, MCF2, PRDM16, CAPN2, ACE, LRTM2, CCL11, MEF2A, KRT24, APCS, ADAM17, NINL, SPHK1, PKN1, GSPT2, SEMA7A, PPP2R1B, PUS1, SMPD4, BHLHE40

Column: DataSheet_1.xlsx-Supplementary_file_1-Unnamed_102
Caption: R-packages limma (28) and clusterProfiler (29) respectively. The gene set libraries for GSEA ( **Supplementary File 1**)  Gene set library for GSEA  Click here for additional data file
Genes (419): C1QC, MTMR12, DMTN, UIMC1, IL17D, GABRR1, COL4A6, CXCL9, CA12, TST, OR4C6, FADS1, SLC25A18, MRPS30, MED18, RET, SLC4A2, IKBKG, ANKRD2, TLR4, PCDHB15, UGT1A8, RBPMS2, UBA52, RRM2, DUSP11, FABP7, PIK3CB, PTPRG, RIPK1, MELK, ATP1B1, SNRPN, IFIH1, WDR37, CDKL5, ELOB, UBE2D4, TMT1B, SMIM3, CC2D2A, C1R, ASIC1, WWP2, SLC17A2, ID1, FXYD7, IL26, SOCS2, ALB, TBX18, SMG6, SGK2, RPS10, TERT, SRGAP1, QRFPR, MRAP, ADIPOQ, TUBGCP6, MRPS33, PIGH, PRMT5, SPP1, ECM1, RIPK2, SIRT1, BCAP31, RNPEP, VAV1, PAX3, EXTL1, RERG, MGARP, F2RL3, RANBP3, LHCGR, BRCA1, SYK, GPNMB, IKBKB, PYGM, PHKG1, TMED4, AGAP2, SLC29A1, PSMD11, MUL1, MEF2C, UBTF, HRAS, SLC9A1, HK2, SNX5, PECAM1, MEF2D, CD74, PTGIR, CCL2, NLGN1, EGFR, KCNJ3, NRP1, SPSB2, NFATC3, PPARA, AKR1B1, RNF113B, MAPK1, ERC1, NLRP14, CCR7, ECE1, ITGAM, TSPO, UCHL1, FOLR1, NOS3, RAB9A, FGB, BNIP3, PPP2R2D, RPS13, PI4KB, CXCR4, MAD2L1, TRIM28, RABGAP1, GPR32, KAT2B, GUCA1A, TRIM25, ARID1B, KIT, FSHB, PIK3R5, CENPF, BGLAP, YTHDF1, TLE5, DCN, TRIB3, TIMP3, CDKN2A, COX7B, PRPS1L1, CKM, AGO4, AXIN1, CPN1, EGLN3, TPST1, FPGT-TNNI3K, TOMM5, CNPY2, FLCN, LIMD1, IL1A, CCR6, PSRC1, IQGAP1, MAGOHB, ESYT3, NUP42, TAF10, GRM2, NOG, PSMA3, OTUD7B, TLR9, RPS15, B3GALT2, IFNGR1, PIK3R2, NUP62CL, RAC2, TIPE3, TRO, CASP3, ADIPOR1, DAB2IP, ABHD6, RPS11, WNT5B, PSMA2, RANBP9, THOC3, PSMA7, RANBP3L, PHF12, SEC13, LTBR, NCAN, NTF3, PRMT1, CDKN2B, RAB13, TMED1, PRELID3A, SUMO3, RAB37, VEGFB, RAB18, JAK1, IFNB1, RAF1, MIXL1, MNX1, TMPRSS4, TASP1, SCG2, NR1I3, DPYD, CDKN2D, CTCF, HYAL1, GAS6, LTK, LIG1, SEC11A, CHD8, CALR, MAP3K1, RPL8, MYBPH, FOS, ARHGEF1, EPHB3, LEFTY2, ACTA2, CSTA, CDKN1B, FGD4, IGL, MTMR14, SIRT2, HDAC6, UBE2S, NXT2, UPF1, SOS2, LFNG, EIF2AK3, HLA-DQA2, AKAP13, RBM22, ADRA1D, NDUFA13, HTR2B, CD34, RPS27A, CAMK2G, KIRREL1, TMED6, SERTAD3, GABRB3, ROBO1, PTK2B, ALDOB, GLB1, SERPINA1, SMG8, RNF126, SNX7, ASIC4, ILF2, STK39, HYAL2, LAT, TMSB4X, COL11A1, SLC24A5, RPS6KA5, TMBIM6, PIK3CD, ABHD17A, FIP1L1, NDUFB8, PEX6, NKX3-1, CAT, SLC17A1, POMGNT2, ROR2, BHLHE41, FCGR2B, CNOT7, KCNJ12, ERCC2, KLHL41, NFATC1, MED13, OR2M5, B4GALT5, COL5A1, LCMT1, GSN, SLC7A1, CYP26B1, PRMT2, OR4Q2, PTK7, DAB2, MECP2, ITPR2, VWF, TCF7L2, UNC5CL, ZNF217, HLCS, KRAS, RAB10, CTNNB1, CSNK1A1, HDAC3, LTC4S, UGT1A9, BBC3, JUP, PTPRB, CYLD, SKP2, WHR1, ATP6V0D2, CTNNBL1, SMG5, MRPS2, ITPR3, AMIGO2, TPD52L1, CRK, HBZ, WASL, OTX2, KCTD13, RPS14, POM121L2, GSTP1, ATL3, SRSF10, EYA3, CDK6, C1QA, WT1, PDGFRB, AMIGO3, PPM1A, SHH, TRIM9, CAMK2A, RTN4RL1, SPTBN5, PRAF2, WIZ, SCARB2, AHSP, SERPINB6, NF2, CUX2, NRG1, DDX3X, DHX9, ROR1, RELA, COX7B2, SLC31A2, COL7A1, SDHA, PRKAG1, GCNT2, HRG, LDB2, GSK3A, STRADA, ALOX12, KITLG, ENG, MAP4K4, TNIP1, NCF2, RPTOR, ITPKB, NDUFB2, ASNS, PLXNB1, UFL1, FBXL15, ERP44, ARF6, EHMT2, MVK, HNRNPH2, CHSY1, CXCR3, USF2, NCK1, TBC1D3E, PSMA4, NPM1, RYR1, MED17, CCL3, HSP90AB1, SORT1, IMPDH1, PRIM1, FLT1, TICRR, DNM2, TLR3, PPIL3, OLFM1, ZBTB16, EP300, GPHA2, GPAT4, BMI1, SLC25A5, IL6

Column: DataSheet_1.xlsx-Supplementary_file_1-Unnamed_103
Caption: R-packages limma (28) and clusterProfiler (29) respectively. The gene set libraries for GSEA ( **Supplementary File 1**)  Gene set library for GSEA  Click here for additional data file
Genes (412): CD109, COPG1, OS9, DKKL1, RANBP1, APOA1, PPIB, RTN4RL2, PLCB1, MAPKAPK5, MED16, DVL1, FURIN, FOS, MGMT, MAPK9, RAB15, EPGN, EYA4, MYH9, SOCS3, WHR1, TKTL1, MECP2, RPS6KA3, ITPKA, RTN4IP1, PKN3, PSMA4, CDKL3, PPP2R2B, RPS13, CNOT8, IFNG, TMEM106B, IMPDH2, POU5F1B, AGO3, APC2, NDRG4, SUMO1, SLC25A6, SDHC, ATP6V0E1, TNKS, STOX1, BCAR1, PAK4, ARSD, KCNJ2, BBS5, MRPL27, CLOCK, WNT6, ATL1, DSCAML1, POU4F2, OR4C5, LTO1, CDKN2B, TMPRSS5, ACADS, ACAP1, SIX3, B9D2, GPR4, UQCRQ, EPHB2, SMG1, TICAM2, PRLR, MSMO1, DBF4B, CSNK2A2, RPS6KA4, SEC16B, TIAM1, PTGS2, MAP4K5, NDUFB8, CLDN18, TBC1D4, MYO10, PSMB8, FOXO3, ID2, JAK1, LIMS1, KLHL3, DMTN, RAB7B, IKBKG, ALDH1A2, DYNC1I2, HYAL1, GSTP1, NFATC1, SLC17A4, LMO2, RIPK3, CPSF7, TAF11, H3-3A, SNX2, FYTTD1, CDK2, PYCARD, PHF8, GAL, AIDA, FXYD6, RNF135, POLR2E, LGR6, ERP44, ECM1, WNT1, LHPP, SLC4A8, PI4KA, EP300, BAK1, IGL, SLC16A1, GTF2IRD2B, SEC22A, POU5F1, FKBP15, WWP2, MRPS31, FGG, GIPR, PSMA3, CAMKK2, CDC42, PSMA5, GZF1, LDB1, SLC25A11, SHANK3, CCR7, CWC22, BCAS2, MRPS30, ANGPTL3, CCL13, HUWE1, SHH, WT1, STRADB, CAMK2G, SYK, RTN4, KIF13B, ACVRL1, ITGB1, TOP2A, TIMELESS, OR2M4, ZP3, ALDOA, PHKG2, RRAS2, AGRN, TAOK2, ADRA1B, PSMA6, CCL4, ADIPOR2, CDH8, RIPK1, CYCS, ADAMTS12, MPZL2, SIRT1, WDR3, CD36, THBS1, HDAC5, THOC6, DST, NUP107, MEF2C, HSPD1, ADAM15, KALRN, NFE2L2, CITED1, BDKRB2, BRCA2, PSMA2, GYS1, PIK3CA, CTSD, TPM3, INHA, TLR3, B3GAT1, SLC20A2, ESYT2, TIMP4, SERPINB2, MAPK7, RAP1B, SENP2, CILK1, ATXN3, DAB2IP, SIRT7, AGXT, PRP4K, GCNT2, TP53, HLA-DMA, TSPAN14, GPR35, HRAS, ATP2A1, ITPR1, BGLAP, IKBKB, SOS1, RUNX1, CD70, TUBB4B, CAMK4, PAG1, PCDHB14, REL, GGT1, SYVN1, CDKN1B, CMKLR2, STK3, ZDHHC8, P4HB, MEGF8, MRPL9, GFRA2, CCL19, TGFB1, CDKN2A, MREG, TNFAIP3, RAB8A, SLC9B1, OAS2, PTEN, RPLP0, TGFBI, ZNF41, NLRP13, CCL1, NXN, VAV1, RIOK2, POLR2G, TNFAIP6, CPAP, CDK7, RSRC1, FABP5, SPATA46, RHOU, ROR1, MAP3K3, ADORA2B, SRSF11, PAX2, ACADM, RO60, MED13, G0S2, JAK2, FADD, RET, RAC1, RIPK2, MRPS7, GAS6, COPS5, FGD3, OSCP1, PLA2G15, DRD1, WNT8A, NUP37, WRN, SOCS5, HDAC1, DKC1, MFF, TMED3, DUSP9, MAPK1, DAPL1, NFE2L1, SLC25A24, MED12, DHX9, C1R, VAV2, MAT1A, C1S, ARHGEF2, GPR37, ROR2, PRKAG2, SOCS2, ASIC1, SNTA1, CDK5R1, HLA-DPA1, ACACA, ATP2A3, NPY1R, ATP5PD, USP7, TP53INP1, SRF, IRS1, HBEGF, RPS18, ITPR3, SNX9, PENK, FADS1, GABPA, TMED7, GINS4, PTPRM, NUDT11, WNT11, PHLDA1, DSG1, CDC6, F2, STAT3, WNT9A, ESM1, SNX6, TRIM6, AGO2, ACAT2, ENPP2, BMP2, RAC3, RGP1, UBQLN1, XIAP, FLT3, CSF2, C1QA, SEC11C, RAC2, AP2A2, WNT8B, ATP5F1E, PACS1, RPS6KB2, NCK2, PIK3CB, RAB11A, GSPT1, NLGN4X, GP1BB, RAB5C, PIK3R3, YTHDF2, WNT5A, CSNK1A1L, ARL8A, TNP1, CAMK2D, SGK3, SPHK1, PTPN2, POMGNT1, SSRP1, RANBP2, SMG7, AATF, IL18, VDR, PROX1, RILPL2, XXYLT1, TUBB2B, FADS2, FAP, RAB9B, NPM1, PPARA, ARNT, NFATC2, POU6F1, RPL38, TYK2, WDR36, USF1, IL1B, IL22, IL1A, BRIP1, GBA1, BCLAF1, HCLS1, ROCK2, RARS1, EIF4A1, UBE2D1, SHANK1

Column: DataSheet_1.xlsx-Supplementary_file_1-Unnamed_104
Caption: R-packages limma (28) and clusterProfiler (29) respectively. The gene set libraries for GSEA ( **Supplementary File 1**)  Gene set library for GSEA  Click here for additional data file
Genes (414): PLA2R1, EIF5B, STK4, CYB5A, MGARP, IL1B, FEN1, IRAK3, CXCR5, SMG1, PSMA6, BECN1, LGR5, PI4KB, MED13, RAB38, TOMM7, OR4A16, MTMR14, ENPP2, RNF139, ELOB, CLIC4, NRG4, TAF5L, MRPS31, S100A6, SNRPA, SNX17, TEX101, HLA-DPA1, TWF2, MIEF2, RAC1, IAPP, RPS17, H2AB1, PSMA2, PHYH, GCGR, IKBKE, CTSZ, SLITRK2, BNIP3, RPS16, IKBKB, GPAT2, RABGAP1, SHANK3, UCHL1, GYS2, DERL1, BMPR1A, HAUS3, STAP1, KCNK2, SCARB1, WTIP, ATP1B4, ACVR1B, PLCB4, THRAP3, ITGA6, B3GNT2, GRM1, SDHA, SHOX2, TMSB4X, MALT1, CCL19, IFT54, SLC4A4, ATP2A2, IGLL5, PSMA7, NGF, RYR1, PRPF31, SPAG4, FABP5, HMGXB4, TACR3, CDKN1C, SHC1, PLA2G1B, TPM2, CASP3, SLC17A9, ZNF451, RPTOR, ELMOD1, SULF1, SHC3, TRA2B, AGT, SLC20A1, TAF6L, HEYL, MACROH2A1, SH3PXD2B, ASIC2, CDH6, NOS3, RAC3, RRP1B, CDK5R1, CCL15, PIK3CB, RPS19, ITGAL, AHSG, DBP, PPARG, RRAS, RPS9, NTRK2, CNOT1, PSRC1, SNTB2, UTP25, LAMTOR5, WNT11, CAMK1D, PCSK5, RAB15, OR1S2, COL16A1, SH3RF2, RAPGEF6, MRPL57, PPARD, CPSF2, ADIPOR1, EIF4A3, CD83, RAD51AP1, PCSK9, SLC18A1, PPP2R3A, GLI2, FADS1, OTUD7B, ATPAF1, RECK, PTGIR, ICOS, RBBP4, POU5F1, PCDHB13, BRDT, GCNT1, POLR2F, NOS1, RAB17, HYAL1, NDST2, RPS27A, EIF4B, PTPN6, DYNC1I2, CDKL4, CA2, KCNJ4, ABCD3, PIK3C3, DCC, TMED10, GTF2H3, NUP35, CAMK2D, RASGRF1, CAMK2G, SKIL, AIFM2, SOCS6, TGFB1, EMD, FOXS1, ADRM1, STX7, HIPK2, NLRP12, WNT8A, RPS11, ARHGEF9, LIN28A, MAPK8, GAS6, DEFB104A, ADAM23, CNPY2, PIK3CA, RTP5, ZEB1, TRAM1, TNFRSF11A, JAK2, PSMA5, CDKN1A, BMI1, COPG2, SERPINC1, TTC7A, FGG, IKBKG, CHRNG, RPS14, APPL1, RIPK3, CTSH, NUP107, KERA, UBE2E1, AGO3, ITGB1BP1, TCIRG1, SSR1, TGFB2, NRP1, KIF4A, PIK3R2, MRPL32, DBNDD1, KAT2B, STAT2, ACVR1C, WDR24, REC8, VAV2, CCL11, SGK2, CAMK1, CUX2, GCFC2, ADORA2A, CDC25A, CD44, VAV1, MUL1, PPP2R2A, EPHB4, APCS, NF2, GTF2H4, AP2A1, ELOC, IRS2, NKAP, TCFL5, RAPGEF3, C1S, ABCD1, MAP2K3, UBE2G2, SS18, ATP6V0E2, VAV3, SLC16A1, CXXC4, TCF7L1, CLDN19, CXADR, SPINK5, LRRC4C, ADRA1A, UBE2D2, NDC1, THRB, HYLS1, NDUFB7, TGFBR1, NCOR1, MTOR, YTHDF3, SERTAD2, CAMK2A, BICDL1, HHEX, NFE2L2, OR2M3, PKN2, RPS6KA4, MED15, MMP3, PRPF18, MRPL24, PAK3, PHIP, CDKN1B, MEIS2, P2RY12, MYPN, CSNK1G2, ARRB1, CEP57, DLGAP2, PRLR, TMED6, SEMA4D, OXT, SOCS3, MAP3K1, DAB2, SOCS1, BRAF, TBC1D28, MYO1B, GNGT2, ITPKB, HSPB1, PSMA3, CD36, B9D1, PDGFRA, B3GNT7, STRAP, PSMA1, EGFR, IGL, YWHAZ, RPS6KB1, PIKFYVE, LLGL2, TGFA, KYNU, P2RY10, CTNNB1, BABAM2, TWSG1, ARHGAP35, CDK3, NOS2, MAPK3, LRRC3, DISC1, PPM1E, HEATR3, SNX1, GNL3, DRD2, ETF1, ISCU, F2, PRSS37, UBE2C, TAF12, TRIB3, WDR36, ATP6V0D2, NUP50, JAK3, TMED5, SEC16A, ZMYM4, GABRB2, AAK1, CASP6, ALDH1A3, FLT1, PGLYRP4, PTGS2, CCR5, MGMT, LIMA1, TLR7, RNF126, RICTOR, NFATC2, PPP2CA, SF3A2, NPM2, PSMB5, MRPL3, IGBP1, IL3RA, PARP2, PARP8, RIPK1, FBXO4, MBD4, PRMT2, GPNMB, PPP1CA, UBA52, ERO1A, BMX, SLC17A3, GAPDHS, SLC9B2, TMED2, GSTP1, TUBGCP5, ATP5IF1, PDCD5, SORT1, GLUD1, ZNF121, HRAS, GATA4, HEATR1, FUCA2, WNT5A, DMD, MYO10, MECOM, REL, SLC25A38, SLC25A17, CYP2E1, HLA-DQB2, ITGB3, ZNF34, SPTBN4, PKN1

Column: DataSheet_1.xlsx-Supplementary_file_1-Unnamed_105
Caption: R-packages limma (28) and clusterProfiler (29) respectively. The gene set libraries for GSEA ( **Supplementary File 1**)  Gene set library for GSEA  Click here for additional data file
Genes (399): SRSF10, CCL21, PLCB4, CXCR6, HBB, KDM2A, HHEX, NOS2, MBD3, RAC1, MAP4K1, MYO6, RNF128, GOSR1, BCLAF1, FIP1L1, SDHAF2, CAMK2A, IRAK3, TNF, DUSP7, SNX12, HLA-DQA1, PELO, PKP3, ZNF692, ZNF335, SCGB3A1, MAPK9, SLC22A9, CSNK2A1, SAXO1, ROPN1L, RCHY1, METTL3, RPN1, ABCD2, SP1, DBNDD2, FOLR2, CLDN17, RHCE, HIPK2, SLC18A2, NTRK1, RPS9, KRT23, TIMP1, CPSF1, RIPK2, GNGT1, FBXW11, RACK1, COL4A1, SHISA5, AIFM1, PAK6, GRM4, ITCH, VAV2, SHC1, POU4F1, MED12, KIF1B, TGFB1, SLC24A4, TFAP2B, PSMD11, OPRD1, IGLL1, NR3C2, NSA2, RIPK1, PARP9, ZNF229, PTGER4, SCARB2, ARF6, DAB2IP, HDAC2, MAP3K3, MGARP, PPARD, GP1BA, UBAP1, JUN, RGS10, OPRK1, MTMR10, TRIM8, HCK, EIF5B, NLRP11, GSK3B, ACTR10, TBC1D3K, AXIN2, YTHDF3, PIK3CG, FAH, CEP57, MEF2C, TNC, GTF2H5, BNIP3, FBXW7, SAR1A, PPP1R12C, RNF26, HDAC9, B4GALNT1, HAVCR2, CAMK2N1, MRPS7, RPS14, VAV3, NR1I2, PAX8, TIMM9, CDK4, MAP3K20, RAB5C, WAS, INS, SOCS4, ATP2A1, PKP2, BMPR1B, ATAD1, POLR2G, SLC25A4, CHUK, MYBBP1A, WNT9B, ATR, NRIP1, PTPRK, SF3A3, HMBOX1, TFAP4, CSF1, RPS19, CDH4, SNX17, HS1BP3, VPS35, GRAMD4, COL10A1, IFNG, NCF4, GPAT2, KLF4, HSP90B1, IRAK1, FUBP1, SHANK2, SRXN1, KMT5A, PSMB6, UBE2V1, NCCRP1, PSMD13, IFNB1, ZNF35, TMED10, CXCR4, IRF3, SHH, PLEKHF1, TUBB4A, RPLP0, PPP1CB, PIK3CA, RPLP2, IFNGR2, PGLYRP3, PIK3R2, PTHLH, GBA1, IL10, VWF, TLR6, PIK3R6, TMEM59, WNT11, ADCYAP1, ADIPOR1, PIK3C3, NCOR1, IKBKG, RYK, MCM8, TERT, NDST1, SOX12, CYP39A1, IL4, HRAS, FOS, AKT1S1, PSMA4, KLHL2, MAPT, RELA, DBN1, POLR2H, GCG, NUDT19, TOMM7, PPM1F, MAP3K2, TNFAIP3, OTUD7A, PCDHB12, ETAA1, TACR1, ARHGEF6, UTP25, SCGB3A2, ITPR1, UBE2Q2, IL37, G6PD, RPS15, F2R, UBA52, GPR33, PLN, ID2, TTC7B, ATP5IF1, DVL1, JAK3, CDKL5, NRP1, BCAS3, CAMK2B, RBMS1, PPIA, IKBKB, SLC22A24, LPIN2, OR1S1, KCNK3, FAM20C, FKBP14, CCL3, OR2M2, RPS27A, NIBAN1, UBTF, FAS, POT1, H3-3B, ATP5F1E, SLC8A1, PSMA2, KCNJ3, EGFR, PACS2, NUP54, NPY1R, SIPA1, HDAC5, PSMA5, ADAM22, SIPA1L3, TAX1BP3, BRD4, OR4C3, CPN2, RRM2, RARA, OLFM1, KALRN, HYAL2, DAPK2, PSMA6, PPP2R3C, MED14, PPP1CC, PRPF19, C1QC, LGR4, CITED2, LAMTOR4, PDE4DIP, ARRB1, BMPR1A, MRPL57, PSMB7, STX6, STK4, HMGB1, ANO6, PALM2AKAP2, PARP3, ITGB8, SLC25A10, WNT6, TIMP3, CSNK1G1, CLTC, MRPL58, SIRT2, PPP2R3B, SNX18, MYO10, OSM, THOC5, ERI1, SIRT1, PIDD1, CAMK1, TP53I13, SLC18A1, KLK6, ARHGEF2, DLST, PTEN, DONSON, TFPI2, UQCRQ, WRN, PTGIR, MAPK1, RB1CC1, MAPKAPK5, TMOD2, PTCD3, BBS4, PLIN1, CARNMT1, CACYBP, MAPKAPK2, PACRG, PSMA3, FLT4, GPR37, CLK2, CCL14, IL6ST, GREM1, FGFRL1, TCF7L2, RANBP3L, EP300, USP36, TAOK1, SLC67A1, THBS1, CNTROB, ALAD, RAD51AP1, TRPA1, PSMA7, ETS1, PSMA1, AFDN, TMED1, RBL1, NDUFA13, PLA2G1B, IGF2BP2, LHPP, RAP1A, SCNN1G, RGS16, GRID2, SEC61B, PTPN1, NTRK3, AGPAT1, ZNF484, HNRNPH3, TCIRG1, PODN, NFATC1, CIBAR1, MAPK3, MMD, PLAUR, TP53, TSC2, RET, SMG5, HDAC4, RPS13, B3GNT4, PPP2R2C, RHOA, WEE1, NDUFB6, RANBP1, GNGT2, WNT2, SLC17A1, TICAM1, WT1

Column: DataSheet_1.xlsx-Supplementary_file_1-Unnamed_106
Caption: R-packages limma (28) and clusterProfiler (29) respectively. The gene set libraries for GSEA ( **Supplementary File 1**)  Gene set library for GSEA  Click here for additional data file
Genes (393): EGLN2, FURIN, GCGR, NXT1, SNX8, CSRP3, APRT, RARB, RAB11A, RAB8A, PDPK1, OTUD7A, TMED5, MCU, PTEN, CAMK2G, ERO1A, MIB2, B3GNT3, GAPDH, TRIM5, ELMO1, PELO, NFKBIL1, HNF4A, NUP42, NMD3, UBE4A, CDKN1A, UBL5, NR1I3, WHR1, SOCS5, SCARB2, NOB1, VAV3, LEO1, MAPK8, FADS1, TBC1D5, NUP188, GREM1, EYA1, LTB, MAPK9, CEP135, RBBP7, DHX58, CRIP1, SNRNP35, NPY1R, BMPR1B, PTMA, RSPO1, CCNE2, PKD2, FADD, DAB2IP, GSR, PIK3R2, PSMA5, AARS2, PLOD3, DARS1, TLE5, AKAP12, FABP1, PTMS, CASP14, AGO2, AGT, ALPI, P2RX7, PARP1, CD34, PIK3CD, THRA, PPM1F, UBE2V1, RHO, POLE, NFIB, CLTCL1, TGFB3, MDGA1, RAC2, FGR, DEFB129, AGPAT2, BCL2, PLCB2, RBPMS, CPN1, TMPRSS2, PSMA3, MRPS6, TNF, WNT3, MAPKAPK2, HEXA, HYAL1, WNT11, CDC73, RERG, PI4KA, MAD2L1, SIRT2, HCK, TIMP1, FES, MAP3K4, ATP1B3, PIK3R6, RPA2, PABPC3, TM6SF2, RAB14, CEP126, AKR1C2, SNX16, OR3A2, CCL11, PPP2CA, PRDM12, ADIPOR2, LIN28B, SRSF10, CHUK, PSMA7, C1QB, GRK5, TGFB2, CDK8, NLRP14, DLGAP1, SLC31A1, OAS3, CIPC, PSMA4, IFNB1, ERBB4, CLDN18, TMOD1, LBP, PCDHB11, ITGB3, USP9X, TRAK1, SOCS1, NPM1, KAZN, MTOR, PPARG, NCF1, XK, PODNL1, CEP43, TBX5, WTIP, PPP1R15A, GRM3, FHL1, ZBED11, HAUS2, CXCR4, RAB6A, PROX1, NR1H3, TOMM22, APCS, CPSF4, CRLF1, TMIGD2, POLE3, JRKL, TGFBR1, CRTAM, COL4A3, CDC25A, VEGFA, RPS27A, COQ8A, RND3, VAPA, RAB22A, ADAM17, TSHR, POU4F2, PKD1, POLR2D, TMED10, LPIN1, NRP1, TIMELESS, JAK2, SLC17A4, IGF2BP1, ZNF227, OR10W1, MIEF1, C8G, TACR2, GTF2H5, RAB3GAP1, STC1, ITGB1BP1, CPN2, SLC25A13, CAVIN1, CST3, NUDT15, TICAM2, CAMK2B, SLC25A4, RNF128, MSN, ZNF219, CSNK1G3, IL6, SRC, NCOR2, SGPP2, NLRP10, RGS12, TRIM26, B4GALT6, MRPL58, MEF2B, BBS4, CCL18, MME, VPS33B, NRAS, NTRK1, APLNR, DAPK2, RPLP1, BMPR1A, HCRTR1, BAMBI, GUCY2D, SELE, ROCK1, HDAC9, CNOT2, SHC4, CC2D1A, PSMA1, LDHA, SLC13A1, SPRED2, TOMM40, GSK3B, MYOC, JAK1, FOXO1, CIRBP, SGK1, PAX5, FAM20A, TIMP2, GPNMB, PSMD10, H2AB2, SLCO4C1, TLR6, RPL37, COX20, DVL2, ZBP1, CYP2E1, FAS, MSH2, PCK2, HSD17B11, TNKS2, CCL13, ARHGEF7, FN1, IKBKE, MAPK1, NOTUM, MLYCD, ZMYM5, SLC8A2, EGLN3, CIB1, SAR1B, WEE2, BHLHE40, BOK, RSPO3, ELOC, STN1, RAB35, ZNF483, UBE2Q1, ELP1, TBC1D3H, GPR65, COX4I2, PABPC4, PLCB4, MAPT, MED14, TRIM71, EPHB1, DLAT, TSC2, PCDHB16, DAPK1, KRAS, GOSR2, UBXN8, RPS18, PRKAG3, AGTR1, YKT6, MRPL55, NPR1, POLR2H, CALR, TRIB3, ANGPTL8, SERTAD3, SPSB1, WNT5A, RASA4, CEBPG, CASP7, FKBP4, TIMM13, ERBB2, SH3GLB1, TCAP, UQCRFS1, TTLL3, SLC25A16, LIMK1, NLGN2, SLC22A8, SBNO2, CD63, RAB13, ACVRL1, PPP3CA, BATF, GABRB1, GABRR3, TGFB1, EMP2, SOCS3, CDK2, SH3D19, SCNN1D, CAV1, SEC11C, B3GNT9, MECOM, F2, GLRA3, DRD3, HRAS, CDH3, ERI2, TENM1, PKLR, MEF2C, TRIM25, BID, PHF19, THOC2, MDFI, SQSTM1, POU6F2, FOXM1, STAT1, MAP4K2, LDB2, MAP2K1, SMARCD1, NDUFB6, RPS13, GK, NOS3, USP33, EDAR, CACTIN, MED15, GAS6, STAT3, DVL1, BBC3

Column: DataSheet_1.xlsx-Supplementary_file_1-Unnamed_107
Caption: R-packages limma (28) and clusterProfiler (29) respectively. The gene set libraries for GSEA ( **Supplementary File 1**)  Gene set library for GSEA  Click here for additional data file
Genes (406): CD22, RAB13, CDK1, CKS2, LILRA2, IKBKE, PTH1R, SMARCD2, BCLAF1, SEMA4A, ITGB1BP1, SOS1, COL4A2, CHD1L, UBXN4, CIB1, TIE1, PARP9, ATP2B4, CLDN17, SYT17, MYPN, ADAMTS5, CKM, EYA3, GABRR2, PSMA4, MAPK8, NPNT, PABPC4, BMPR1B, SF3A1, OR14A2, PAK2, HMGA2, RIPK2, TPD52L1, HEXB, CASP8, SRSF3, ASAP3, CSNK2A1, TGFBR2, PSMD13, MID2, SYNDIG1, LIMD1, PTPN2, C1QA, KLF2, AUH, GRIK4, GP1BA, TP53INP1, TGFB1, NLGN1, MAST1, IL20, ZBTB17, CD28, ERBB2, BMPR2, CD3G, UBE2G1, NTRK1, AMIGO1, SLC4A9, MAPK3, NOC2L, PROX1, MRPS12, PPP3CB, UNC5D, SRSF10, CDC42, NCAM1, MAP4K3, PSMA2, ZAP70, SEMA3A, NUP37, PLXNB2, WNT4, ZEB2, NUP107, TTN, PSMA8, MAP3K1, CDC25B, CRP, GNL1, CX3CL1, IFT54, LCMT1, USP19, GEMIN4, IFT46, LRFN4, KCNJ4, LAMB1, CDKN1B, FXYD2, LIFR, TNP2, RPAIN, SIDT2, ENDOD1, RACK1, RHBDL1, TLR4, NUDT12, EP300, GHRL, PDPK1, RAB6B, PYDC1, CCR4, CCNE1, FER, RAC2, HDAC9, ATXN10, CXCL8, YWHAZ, SERPINB5, IL6, DGKH, COPE, RAP1A, EPPIN, CLEC1B, RANBP9, UBR2, RRM1, UBQLN1, CDKN1A, CDC25A, GBA1, CD36, PIGR, PKP1, PI4KA, CCL2, PCK1, CLDN23, NCOR1, CCL19, KCNH5, SMOC1, NOS1, HDAC6, STX5, IRF3, OTX1, HMGXB4, APOC3, CASP1, PHF8, RPS17, NELL1, SNX14, RAC1, ORM1, VRK1, PSMA3, IGL, DAB2IP, B4GALT7, SLC8A1, PHLPP1, CSNK1G2, UGT1A3, FOS, AXIN1, TAP2, TP53TG5, SLC25A4, OR5T3, PPARG, KIN, KAT2B, B3GNT8, BATF, TNFAIP3, HCK, ILF3, SRSF11, ADIPOQ, TH, CNOT3, MED10, POLL, NME8, CHCHD2, DKC1, OPRK1, RAC3, P2RX1, CSNK2A2, SLK, HGF, BCL2, SPTBN4, PKD2, SLC35G1, ARHGDIG, DVL1, POLR2I, WWOX, RPS15A, DDB2, SMPD1, TGFB1I1, CAVIN2, SCNN1B, WWP1, PPP3CA, PLD2, CYLD, ANKRD1, CCNT1, GPER1, ROBO1, RIC3, MBD4, CD59, HRAS, MRE11, PPM1A, PAFAH1B1, GOSR2, SPDYE5, MFF, GPNMB, RPN1, PPP2R3A, PDE6B, ABCD2, HDAC4, KLHL3, TERT, RPN2, XPO1, ATP6V1G1, CMPK1, SPRED1, APELA, OPRD1, IGF2BP3, PQBP1, LAT2, SEMA3G, UBE2V1, EPGN, SLC8A3, SLC24A1, RPS18, SOCS2, SOSTDC1, BHLHE40, F5, ODAM, REC8, RPLP2, NR1H4, SLC25A6, ANXA6, ABI2, ZNF480, EGFR, PSMB3, ADCY10, LPIN3, ZMYM6, XIAP, JAK1, NDUFB5, MRPL23, LMAN1, RSPO4, THBS4, GAS6, DCN, TTC3, CPN1, GNGT1, PPP2CB, PPIF, DEFB128, SHH, CDC45, USP9Y, GPR26, SOCS3, ID2, DVL2, RTP3, CDH1, ATP1B2, CCNB3, LAMTOR1, TRIM21, CPSF3, WDFY2, NR1H3, C1QC, LIMS1, POLR2K, GRM6, PIGV, GH1, TNK2, TESC, UBA52, TGFB2, INS, CHUK, PABPC1, IL9R, DAAM1, ITGB8, YWHAG, HDAC5, THOC1, PPARD, NPR2, NCK1, SYK, MPV17L, RPS6KA6, COX6A1, SRSF1, COP1, CTSF, DBF4, CTLA4, B3GNT2, H2AJ, RBMS3, CEP19, PIK3C2G, MAPT, PRKAG2, NOS2, SLMAP, MRPL55, CXCL10, LIMK2, TLR6, KIF14, SGK3, PIAS4, VDAC1, BTG3, GSK3B, GAK, WNT7A, PIK3CD, FBLN2, EEA1, CCL5, COX4I1, STBD1, UQCRFS1, PCDHB10, H2AB3, AHCTF1, AKR1C3, ITPR2, CD80, SELP, GBF1, MED14, KRT76, PSMA5, FOSB, PSMA1, WARS1, OR5D18, IRS4, KRT20, RPL36, MADD, IDE, DRD4, DSC2, WNT1, SUDS3, CTNNB1, CLIP3, SHC1, PPP2R2A, PLCB3, PSMA6, OR5T1, PDCD4, MYBBP1A, RBBP8, EGLN1, CDIP1, SLBP, HCRT, LGR6, AHCY, OLFM1, TNFRSF18

Column: DataSheet_1.xlsx-Supplementary_file_1-Unnamed_108
Caption: R-packages limma (28) and clusterProfiler (29) respectively. The gene set libraries for GSEA ( **Supplementary File 1**)  Gene set library for GSEA  Click here for additional data file
Genes (399): CASP9, NPM1, GAS6, LUC7L3, SLC22A25, LMTK2, LRRC38, ATP1B1, RAPGEF2, EPHB3, PICK1, ITPR1, ITPR2, THOC3, CD59, AIF1, RSPO4, BAK1, ZFYVE27, SOD1, NOC4L, MTRF1, C1QBP, PSMB7, CDC42, PCDHB14, BTG2, TEAD1, ELOB, WEE1, PPM1L, STAT3, RAB9A, BTAF1, SERPINE1, RYBP, CDKN2D, PLCH2, ZDHHC1, PDPK1, PHF12, NRAP, RPS6KA5, F7, SHC2, MOS, OR5T3, CDKN1A, ERI3, SNX8, OR5T2, TSPAN15, COPS5, SERPINA1, UPK1A, MCL1, SLC39A11, RPA3, AARS2, WNT16, CD46, ITGB3, MAP3K20, PPM1B, PLCB4, UBL5, MAPK8, HINFP, ABCD2, MSTN, RNF123, SLC25A12, DDX25, CCL17, VLDLR, IFNB1, XIAP, JAK1, MYOG, LTA, RPS27A, OLFM1, SAA1, PLCB2, MRPL37, MDGA1, GCNT2, ADAMTS12, IRF9, IKBKE, MAP4K1, TFAP4, MAD2L2, CXCL11, ALYREF, ING1, EIF2AK3, PLEKHO2, SOST, BMPR2, CTIF, RAB5C, KLB, TAF1, FXR2, POLR2I, RPL39, ODC1, NUP107, INSM1, ZBTB16, UBR1, PIK3C2A, IL6ST, PABPC1, GRM5, ATP6V1G2, ABCB1, MED10, NDUFA13, MRPS5, JAK2, DPYS, HYAL1, SEMA4B, PAK1, EMD, LGR5, TMOD4, IL2RB, CTSW, MGARP, APLP2, LAT2, EPPIN, GNL3, NFKBIZ, CDC25B, PSMA3, INS-IGF2, PSMD11, ERGIC1, PSMA1, LCK, CCN2, MCUB, AIFM1, CXCR4, CCR7, SEL1L, OR8K5, ERCC1, BCO2, KBTBD4, EVL, ADIPOQ, SPDYE4, SRSF2, THOC7, OR2AE1, RSPH4A, TMED7, FGF1, PIK3C2B, RPA2, CEACAM1, TIMM50, DVL3, CDKN1B, FBXW7, PRP4K, ERBB3, PGF, CNOT9, RPS6KA6, PTPN22, CD40, CSN1S1, LTK, LHCGR, TMED7-TICAM2, RPL10A, BCL2L14, COL4A5, CXXC1, RARA, MECOM, CRAT, F13A1, PDAP1, RBMS2, PPP2CB, SGK1, PLD1, B9D2, INS, CAMK2N1, WNT11, APC2, RFWD3, GABRR1, JUP, FMOD, MKNK1, TBC1D30, DAPK3, FBXO5, PDE6A, PARP2, MIOS, CALR, DVL2, C2CD5, SLCO4C1, HYAL2, RNF113A, PVR, MYLIP, TEAD4, ATP2B4, CA4, NFATC4, SORBS1, STX4, SLC29A1, SRC, CD40LG, NOG, GBA1, PTPRO, CHRND, C1R, LFNG, RPS27L, ACHE, FOXA1, RNF20, UGT1A8, PHEX, MAPKAPK3, PLAGL2, NEK10, FOXP3, NEK8, TGFB2, EIF5B, P2RX5, DEFB127, KIT, ATP6V1G1, PPP3R1, PDCD4, KNDC1, NLRP13, UBE4B, SMG9, JAK3, MTF2, PTPRK, RHOD, FGR, WNT5A, HCK, ZCCHC12, NRXN2, TMPRSS3, CTTN, TICAM1, MAPKAPK2, DHRS2, DOCK11, RIT2, PIAS1, ZBED8L, MRPL9, DERL1, SLC18A2, ING5, KATNB1, CCL19, TBC1D8, THOC2, IL1B, IKBKG, NF1, MYO3A, CCNE2, ATAD2, CHRNB1, ERBB4, CSNK2A1, NGF, JARID2, NEUROD1, TNC, RASGRF1, AZU1, TNFRSF10D, WDR45B, XDH, GALNT11, TTR, CSK, IL4R, WNT8B, B3GNT7, SLC8A2, CAPZB, PRKAG1, CLDN22, RNF25, UBE4A, WWP2, PFKP, TERF2IP, KRAS, DACT1, CEP43, CDK5, DLG5, ADSL, CHCHD1, AGRN, C1QB, FOXP1, SERPINB3, RFTN1, PDE3B, ROR1, DNAAF19, IFIH1, KLHL5, TIMP1, RND2, IL33, RPLP1, TADA2A, DCTN1, SYNGR1, ZNF226, ENPP1, SPIN1, CASP8, DYNLL1, VPS4A, ARHGEF1, YTHDC2, COX4I2, VCAM1, PPIG, SDHAF2, ZNF30, LDB1, ZNF217, SYT16, PTPN6, PSMA6, POLR2J, RAMP1, TRIM25, PLCB1, IL21, NFKBIA, HEXA, MAPK1, LRFN3, MAPK3, IFNG, CCL1, CASP3, LRP10, NUSAP1, RAPGEF6, WBP11, SRSF11, GSK3B, ERRFI1, RND1, SNRPG, CXCL12, PSMA2, HARS2, PSMA7, F3, PRL, POLN, GPR3, USP36, TAP1, CHPT1, PSMA5, ACVR1B, PPP3CB, GSTP1, NDUFB4, RARG, TRB, PDP1, CEP41
